Paper: PMC3918904
Gene lists read by software from the paper's tables and supplementary files (Rummagene). Names were converted to human gene symbols, whatever the organism studied; row order is not kept.

Column: v1.xml-Table_2-Putative_target_mRNA
Genes (13): PDCD4 SMAD2 DICER1 SMAD4 SMAD3 SMURF2 MSH3 BAMBI MSH2 SMAD7 SMURF1 MLH3 PTEN
